Paper: PMC2575547
Source: Rummagene, which extracts columns of genes from supplementary tables. Genes are given as human symbols even where the study used another organism, and not in the table's order.

Column: bcr2138.nxml--μ
Caption: classifier we first applied a mixture discriminant classifier to the same training set of **1**  The Heterogeneous Mixture Discriminant Analysis (MDAhet) classifierHLA-FIGLC2LY9TNFRSF17SPP1XCL2C1QAΣ ^π^ ∝ I
Genes (6): C1QA HLA-F LY9 SPP1 TNFRSF17 XCL2
